Paper: PMC9282608
Source: Rummagene, which extracts columns of genes from supplementary tables. Genes are given as human symbols even where the study used another organism, and not in the table's order.

Column: pone.0270373.s001.docx-8-Gene_s
Caption: GSDIb and GSDIII were obtained from earlier studies [10, 15, 16] [Tables 1–3 in **S1 File**]  Figures and tables.(DOCX)  Click here for additional data file
Genes (6): AGL, G6PC1, PHKB, PHKG2, PYGL, SLC37A4
